Gene lists read by software from the paper's tables and supplementary files (Rummagene). Names were converted to human gene symbols, whatever the organism studied; row order is not kept.

Genes (345): DPP6, KIF1C, TAPBP, STK31, SNAP25, CERS1, PI4K2B, AQP2, SUGP1, ATF3, NOSIP, SYPL1, MRPL33, PHKG2, ITPA, ACAP2, PSMC3IP, FGF9, PLD5, ENO1, FANCG, NANS, RTP1, NKX1-1, PPFIA2, TMEM222, OPALIN, CRABP2, MBD6, BMAL1, AHCTF1, KCNK4, THBS1, FN3K, FAM111B, IFIH1, HECA, RELN, TBC1D23, NOL4, DIO3, RNF208, TUNAR, ARFGAP2, CCNP, SNX5, LRATD1, HNRNPH1, PFKM, PLCL2, ATG9A, SYT15, CPT1C, RBL1, CTSE, DDAH2, NIPBL, RNF180, ZBTB14, LGI3, RAB4A, CEP85, CDH2, HIRIP3, POU3F3, CCDC106, DDHD1, KARS1, CSTPP1, PITRM1, APC2, POLA2, BAG5, GDNF, RASL10B, LEPROTL1, PRRG2, MECOM, LZTS3, KCNK9, SLC1A1, TEF, PXMP4, GCA, MDGA2, CDV3, CCN4, CD44, CFAP119, GLIPR2, WDR19, SRP14, NEFM, BBS2, INO80E, SIGMAR1, ZNF516, PSMG4, FLRT2, PROX1, WARS1, PTBP3, TP73, ERMP1, ANKK1, RLN2, COX14, ALX4, PKMYT1, ABCA1, KCNK12, DYNC2LI1, CCDC28B, CADPS, IL34, ERH, WDR25, OR7G3, SYCE1, CDIP1, HSPBP1, PRB4, PRAC2, ZMYND12, SPTSSB, JAK2, TGOLN2, LRRFIP1, ZNF839, SETD1A, PDLIM3, FDX1, C1QTNF8, TNFRSF17, ZNF513, MYH6, DCUN1D1, ADAMTS15, TEX19, ZKSCAN7, PANK2, CAND2, TOR2A, SUSD2, MYRIP, CPEB1, MSANTD3, SPATA16, ARHGAP31, HRAS, SENP1, MAP4, IKZF4, TMEM229A, POLE4, DACT1, TRNT1, IPO9, DSCAML1, TUBB2B, IQCC, TTC7A, EPS8L3, PCDH12, MRPL58, PRRC2B, USP10, MCFD2, C15orf61, AVP, RRS1, RPL17-C18orf32, ANKZF1, MYO5C, C1orf146, SPG21, DRC9, CDK14, CKB, SLC15A4, KCNQ1, PBK, SLC39A9, NKIRAS2, RNASEH2A, CHPT1, PHOX2A, PRR7, NPY5R, MVB12A, SYT17, C12orf57, RMC1, IGFBP1, FSTL5, ZNF34, ADPRH, NECTIN2, NDUFS3, KRTAP19-8, KCNK1, BNC2, PYGO1, MOGAT1, PIP4P1, KCNA4, ARHGEF16, UHRF1, NIPSNAP2, PDE4B, LRRC56, SLCO5A1, GNAI3, RARA, LRIG2, DNAJC28, PLPPR4, GSTO1, ZNF790, MPP2, INCA1, USP16, RNF183, MTX1, PELI1, PHTF1, GAL3ST4, PPP1R21, HOXA9, C18orf32, GOLIM4, ZSCAN29, SPEM2, MAT2A, HOXD12, ASB10, KMT5A, ITGAV, BCL3, PLGRKT, CACNA2D3, PIP4K2C, MAP3K14, STX16, VAMP2, PDZD8, GTF3C4, MOSPD3, PPCS, DLGAP2, LMLN, ATOH1, FJX1, GAP43, ABCF1, POLR1F, FOXJ1, H2AC21, COL21A1, ATG7, ABLIM3, NOD2, H3C6, SLC38A4, YLPM1, ZNF813, DDX31, TCF21, NCKAP5L, ZFAND1, CNNM1, IFITM1, IL32, LDB1, NOVA2, PARD3, SAMD11, HERPUD2, CLPSL2, SLC23A2, USP43, TFDP2, DDIT3, ROGDI, ADM5, VAPB, OR4A16, PLIN5, ZBTB22, SCN11A, NFATC2, ETV5, AKR1B15, IKBKE, C1S, TERF2IP, MAP3K3, CIT, CDK4, KBTBD4, WRAP73, SOX5, ACOXL, CCL27, TUBGCP4, SMTNL2, PRAC1, MLPH, SUOX, ACTL6A, PARVA, RNF40, ARRDC5, SMPDL3B, MYLIP, SYTL2, GDF1, MEIS1, USP21, ABCC10, ZW10, PRUNE2, ISLR, THBS3, MAU2, TBX18, ISL1, CSMD1, SMARCE1, CDC42BPB, COA8, ZNF415, IGF2R, DNAH7, GLRA1, LRRC69, ZNF560, SGF29, CNN3, NR5A2, PCYOX1, GRIN2C, BRI3BP, MGME1, SDC4
Column: 41398_2024_3139_MOESM2_ESM.xlsx-S16-Unnamed_2

Genes (175): TLR9, PMAIP1, RET, WARS1, ZMYND8, TSLP, PRSS33, GDF2, ATG2A, ZNF254, CLC, HOXA2, GPD2, SERP2, MIB1, TCHH, C1orf94, ZBTB7C, CIPC, SCUBE3, TCF21, SECTM1, LOXHD1, ABCC4, UGT2B7, TGFBI, TMEM218, BIRC2, SIX3, NR2E1, CASZ1, ZNF540, CA10, OGG1, GLRB, ALKBH2, HIGD1A, DNMT3L, KIF6, KGD4, PLEKHA6, RALA, SLC12A7, GHITM, MYLK4, MEX3A, SLC38A2, ERICH5, TRMT61A, TCF3, HAP1, ZNF341, SIX6, KIRREL3, MOB4, IRAG1, NFATC4, DMRT1, THRB, QNG1, ZNF83, MYO18A, ACADS, NADK, HOXD9, CNTNAP2, SNCAIP, EPB41L1, AIM2, NNT, IKZF4, PRKAR2A, ZNF48, WDR25, NHP2, LMNA, SP5, IRF6, ASCL1, PXN, CCER2, MOB3C, FSD2, YEATS2, POLE4, KATNAL1, SIAH3, FBXO17, MAP3K21, EPS15L1, VRK2, CSNK1G1, BTBD18, TOB1, RRAS, GBP2, TTPAL, SPATA24, CNTN5, BLVRA, HSPE1-MOB4, AP3D1, GULP1, CDKL1, GPR161, AXL, LRRC73, MRPS34, ARAP1, SMAD4, PRDX1, IP6K2, VWA5A, NR2C1, TRIM29, PLA2G2E, MSMP, PDE6G, MTSS1, FGR, NME3, MARF1, TLE2, USP33, NT5C, SLC5A6, SLC17A8, TNS3, SNN, VDAC1, MUC2, CD2BP2, PPTC7, MGA, FCGBP, MMP2, CGN, ICMT, TCF4, ZNF486, HSPA2, KRTAP2-1, KCNAB2, ATRAID, NDE1, RGS3, TMEM135, DCBLD2, CCND1, CSMD2, HAPLN4, TSPAN5, MARCHF9, PTH2, FBXL16, HCK, OTX1, ARHGEF15, PLA2G4D, TACR3, P2RY6, IQGAP1, RAB39A, EME2, FKBP11, SLC2A1, CARTPT, ATP4B, UNC93B1, TMEM196, FANCA, TMEM167B, BIN3, ZNF792, BDNF
Column: 41398_2024_3139_MOESM2_ESM.xlsx-S16-Unnamed_4

Genes (911): LGALS3BP, PRKCB, LOXL2, ICE1, AASDH, PPFIA3, ASB12, SERPINA5, CD81, CSAG1, KAZALD1, MYO10, IQSEC1, SIX5, FUZ, RPS18, CD3E, TFE3, PLXNB3, ANLN, SPESP1, ABCC12, ASAH2, PTGS2, ACO1, HSD17B14, MAP7D3, OTOS, ENTREP1, RGS2, RAB29, HLA-DOB, CCDC97, FERMT1, ACTRT3, C12orf60, ACSS1, SHD, ADAD2, LAP3, ADCY9, EPHA2, SEZ6, PCK1, BNIP2, IGFBP7, IRAK4, RASL12, BEND5, CTLA4, RHD, ABHD1, LRP2, ABCA8, TP53AIP1, GUCA1C, HPR, ATP12A, WWTR1, METRN, R3HDM2, ADNP2, MECOM, PGPEP1, ARHGAP44, KRTAP5-2, CACNG8, SIVA1, APOL3, SP110, IL12RB2, PDE1A, KLF1, DNAJB1, VWA1, DOCK8, DBI, OST4, BIRC7, SHH, KLF2, LRCOL1, TMEM278, EML1, RUNDC3A, EIF1AY, SNAI3, CABCOCO1, KIAA0513, MCCD1, KANK2, LARS1, CDC14C, PHLDB2, OCA2, C4B, INPPL1, TYW2, MRPS23, CHADL, IRX1, BCHE, THBD, PLAC8, LLGL1, CHST3, DPPA4, ATCAY, FADS2, CRB2, MYL3, CTPS2, H4C13, NFKB2, OR1N1, CYP27A1, RAB13, RARG, ALDH7A1, NUPR1, GFAP, PLIN1, TEX22, H2AC12, SPRTN, GAB3, VCAN, RASA3, RHOXF2, TGFB3, POM121C, IPO9, SEMA3B, MAT1A, KHNYN, ZBTB4, SOX13, KHDC3L, MYRIP, C8orf82, SLC7A8, RAB15, ARG2, ZG16B, MAP1A, C10orf105, SLC2A1, TNFSF18, TRIM68, GCNT4, TSSK6, TBC1D8, PAK4, IGDCC4, NME5, FGF1, C6orf136, CBX2, IFITM1, SAMD14, PID1, MEAK7, ZCCHC24, HTR1F, TNC, KCNS3, TRIM47, LOXL3, HUNK, ADAMTS4, AKR7A3, ERBB3, APOBEC3G, ATXN7L3, IL15, EIF1AD, TENT4B, SNRPG, PATL2, TCF20, UBC, SLC27A3, IP6K3, CTNS, SLC25A20, POU6F1, NLRP4, CD8A, HDGFL1, ASPA, TLE5, NKRF, RGCC, PIEZO2, WDR64, TXNDC5, LGI2, DLL4, RARRES2, RBP7, LRRC63, DLL3, CAPS, FA2H, DMBT1, TSPO, UNC13D, BRD4, HEY2, SACK1G, APLN, RDH12, INPP5E, ZFAND2A, EHD2, PDGFRB, PATL1, ACKR1, RNF228, RTKN, FYCO1, PROKR2, CSF1, VSTM1, ARHGEF11, CD163, RFPL1, PPP1R15A, MEFV, TRAF4, ZBED8, LHX6, MASTL, OCLN, ERC2, SELENOP, SERPINB6, PSMB8, EFHD1, ID4, ASXL3, NEK7, CDC42EP1, HBA2, IQSEC3, TRIM56, XKR8, TZMP1, NKAIN4, POLG2, ACSS3, MED18, FCGBP, SPDEF, KMT5B, SEC23IP, PTGIR, ADCY1, BLTP3A, LRRC18, NPPC, H2BC9, ARMCX6, IL11, ANXA9, CD209, UHRF1, ABHD4, PLXNC1, RELL2, STYX, ORC6, MCEE, C2CD4A, MYL1, CARD8, OPN1SW, CLDN7, IL1RAPL2, HFE, ABHD5, TIMP1, CRY1, GGT5, ASB18, TMX1, DDR1, HIP1, PLEKHN1, OPTC, ADRA1D, CHRM2, RUSC2, CLDN11, USHBP1, SSU72, SEZ6L2, H3C6, DMTN, APOLD1, GPR142, PPP1R14A, MC4R, CHST8, TSC22D4, PLEKHB1, IFI27L2, SMC4, GLI2, SLC12A4, GSG1L2, ANKRD13D, GRIN3A, MYL6B, CENPF, OCIAD2, OLIG2, CD82, TMEM184A, MOG, CCDC89, VPS26C, TMPRSS5, CRLS1, CRNKL1, SNCG, EML3, FGL1, EMCN, PROCA1, OIT3, FAM177B, GP9, PGBD2, CHST14, TSBP1, CCNJ, CCDC80, CELSR3, HOXD3, ADRB2, RPSA2, CABLES2, CHD5, ENTREP2, KCNH3, ANKEF1, LHPP, CYP39A1, CD22, MAP10, NBPF10, PRDM11, NOC3L, LEKR1, ADGRG6, DUSP1, ARHGEF40, CLIC6, MVP, CDK16, JPH2, B3GAT2, GSTM4, TERB1, MRPL23, NOS1AP, GUCA1A, DYDC2, BTG2, PLCD3, TMEM125, CPLX3, TRPV2, PLIN5, TASL, FBXL14, SPMAP2L, ZNHIT6, SYDE1, SPHK2, TNFAIP3, KISS1, TEX14, SP100, DOCK2, ADGRA1, SUSD2, VSIG4, LYPD6B, PAQR8, TNS1, PCDHAC1, FKBP6, SLC9A3, SLC16A1, RGSL1, ZNF45, PLP1, BCL6B, LRIG1, SSBP3, GSC2, SMTN, MINDY1, CSNK1G2, FBXW5, HDAC1, NRSN2, CES1, KYAT3, BTN3A1, CAV1, RGL3, CFAP97D1, NXNL1, MAGT1, DAGLA, GSN, TOB1, CARM1, NOP16, POLE, NUAK2, SOX17, DOK4, TUBB8, TRIP6, SMOC1, ALAS2, TAC1, PCYT1A, ZNG1A, SPARC, GTF2F2, HIF3A, KAT14, PIWIL1, KRT83, RNF157, PUS3, GIMAP1, PHGDH, USP35, C7, GNLY, MUC20, FAM209B, PHF24, ZNF318, TF, MICA, NTS, RACK1, ZNF420, STK24, TCEAL1, HK2, GCSAML, SIRT1, HMG20B, CD300LG, HLA-DMA, TBC1D3F, KCNAB1, NUP160, PRF1, DCAF12, H1-5, E2F5, AQP1, SLC4A1, LRP6, C4orf54, IGFBP6, TMBIM1, RBL1, NKX2-2, TCEAL9, SPEF1, RNF31, PLEKHG3, POU3F2, MRPL10, PKDCC, ROBO3, MAT2A, LEFTY2, PGBD1, PLSCR5, SERPINA1, ANGPTL4, KRT7, FRMPD4, RPP14, BMP7, PDZK1IP1, HSPH1, RGS1, CAT, KIF13A, SLC14A1, CHD3, SURF1, ZNF229, PARD3B, KIF19, GPR84, APLNR, E2F2, ZNF665, GASK1A, CNP, SLC50A1, TCIRG1, FMO2, ITPKB, ATP8B4, VAMP3, ASF1B, GRK2, CFAP119, HLA-B, COL4A5, CYP21A2, BCAT2, DOCK1, BGN, PRICKLE3, RAPGEF3, RBMXL2, GTSF1, PRSS27, CD300A, SLC45A3, FLT1, JOSD1, IFT88, H3-5, EXO5, TMEM140, ITGB4, DTHD1, PUDP, CSRNP2, EFS, HIC1, TMEM176B, HCLS1, ARRDC2, ACP6, OR51B4, MAEL, RHO, BSN, IGF2, BRSK1, KNOP1, NLRC5, KANK3, CYP4A11, ZBTB12, HMGA1, ELL3, GIGYF2, ALOX15, CEP170B, SPACDR, WNT2B, OPLAH, ROM1, SCGB1C2, HBB, GPR17, HELB, LBH, PTHLH, MSANTD3, MCMBP, FYB1, RASGEF1A, SLC9A1, LHFPL4, LIX1, BTLA, DLL1, ZDHHC6, CAVIN2, BIK, ZNF566, CXCL2, MED11, SIPA1, SRARP, SERTAD3, ZNF181, SPP1, RYR1, GALNT6, ST8SIA5, MYOM1, MAP2, PRIMA1, GAL3ST2, RBPMS2, HECTD4, DAAM2, PLXNB1, TSHZ2, F7, DHTKD1, PLIN3, SIGLEC8, MAP6, INSM2, ID3, EXTL1, ALOXE3, TMEM242, RGMA, ZSCAN16, TSPAN11, HSPA2, C1orf87, KLK6, LTBP1, RGS9, PIK3R2, MYRF, HSD17B8, LIMD2, TINAGL1, SLC4A2, TMIE, ADAMTS18, MIA3, CBY1, KLF15, KATNA1, TMEM79, ITPRID2, SRSF4, ZNF616, SSUH2, CTDSP1, BICDL1, PLPP2, ACAD8, MARCHF4, PPL, DPYSL3, NWD2, TP53INP1, TEAD2, TOB2, WSCD1, RPL30, OR5B12, TMEM156, TMSB15A, CCL19, MMP14, CXXC1, SEMA6C, MEPE, AKAP1, GNA12, DDIT4, MFGE8, TOPORS, PCDHB3, TPSD1, GREM2, TRABD2A, ACACB, HLA-F, PLEKHA4, SALL3, TRPV6, CYP26B1, ORM2, NKD2, CD9, COLEC11, PTPRN, PI4K2A, TRIOBP, MAG, FGF16, MYL12A, FGF11, SH2D3C, KCNAB3, MYH8, STOX2, TMEM17, VPS53, GPR37, MS4A6A, CHI3L1, EXO1, CCNB2, MRPS10, MYLK4, PCDHGB3, NOBOX, APOBEC3F, PRR18, CIDEC, TUFT1, CDC20, PRDM8, SCRN2, TBC1D2B, TYMS, CPB1, XRN2, GLMP, GGN, ICAM1, RNASE2, B2M, ZNF140, SLFN13, CLIC4, ZFHX4, NKX6-2, PLAAT4, NOX3, SCIN, WBP2NL, BLNK, SECISBP2, CCSAP, GALNT8, ODAD1, CD24, FBXO41, CMTM5, CCDC160, S1PR5, HSD17B10, HSPA6, PARP10, IFITM3, PDGFRA, THBS2, FAM107A, FCGR3A, ANXA1, TMEM151B, CARNS1, MYO7A, ULBP2, UACA, KIF18B, FGD3, TMEM116, SIRT5, SLC16A11, HSPA1A, BTBD6, COL1A2, NUP43, DAW1, RBAK-RBAKDN, HTR4, HHAT, SMOX, ZNF530, DSC1, C1orf116, OSBPL10, CA11, SYNM, JPT2, CP, CECR2, RUFY1, WNK2, TMEM250, IGFBP5, YES1, IGLL1, OR7A5, CDK4, SPOUT1, CA2, TMEM150A, MED15, LFNG, TRPV5, LIPG, ZNF527, NTAN1, OLIG1, PTPN13, SLC43A2, NCOA2, C1orf198, C12orf56, NOTCH1, GLT1D1, SSR4, NOTCH3, BMPER, MID1IP1, C19orf38, HES7, CENPVL3, MYOZ3, TBX2, RAB39A, BACC1, VANGL2, HIVEP2, CSRP1, C1orf94, LRIG3, GBP3, ALOX12, MAP3K1, ZNF234, SMKR1, RNASEH1, XXYLT1, TTC38, SLC35D2, FKBP4, ZNRD2, TTLL4, TTPA, LAMA1, MTUS1, MARCHF3, CXCL3, SGK3, POF1B, CPLX1, PSG7, PHPT1, FCN2, PKN3, SPSB4, EIF4EBP1, PTPN7, LGALS9, HTR2C, KIAA1755, AREG, ALKBH3, MAB21L3, TGFB1I1, IQCB1, USH1C, COX10, TMC4, TCHP, HMSD, IL18R1, RAI2, LITAFD, GINM1, RPS25, NPFFR1, SOWAHB, TMEM170A, SLFN12, TEX35, SCD, HKDC1, MAL, NUTM2E, KCNA5, USPL1, SPTBN2, HP, HMG20A, PLAAT1, CHAC1, TRMT13, CHI3L2, TRA2A, CD44, AMZ1, SHISAL2A, SOX10, ATP10B, SEPTIN2, PFKFB2, COL8A2, RRS1, GTF2IRD2, CHST6, COL22A1, PIK3R6, TAF1A, UROS, ABHD14B, GBP1, MARCO, IFNL1, RRP8, TAGLN2, ANKRD37, MYH7, SH3BP2, ADAM19, CCDC54, SKP2, PLP2
Column: 41398_2024_3139_MOESM2_ESM.xlsx-S16-Unnamed_5

Genes (88): ANK2, NAP1L1, ANO4, OMA1, IGFBP6, UPP1, CPLX1, EDN3, EPB41L3, PDLIM7, MCRS1, KBTBD11, CRYBB1, NPIPA9, PLEKHA6, GPM6B, RBMXL1, TET1, TOX4, SOHLH1, DERL2, STMN4, TENM4, VOPP1, ZMIZ1, SBF2, CFDP1, USP16, ADCYAP1R1, MACF1, DTX3, SPAG9, OSBPL6, ARHGEF10L, COL25A1, ACTR3B, NAPRT, U2AF1L4, P4HB, EIF4G1, PAAF1, PQBP1, ABI1, NKTR, BCAT2, MAP3K5, GALNT8, MAP4K4, GSTT2, KIAA1217, GTF3C5, ZBTB4, TPD52L1, KIF1A, NPIPA7, BIN1, PTPRS, ALAS1, DOCK9, CNKSR2, TAF1, ZMPSTE24, ARHGAP31, MTMR3, KHDRBS2, SEMA4D, FAM149B1, DBNDD2, PSMG4, HLA-F, RALGDS, CLTA, AZIN1, PHC1, CLDND1, GATD1, ZNF484, RIMS2, CLTB, TRMT2B, CSF2RA, CBS, ITPKB, GAS2L1, INPP5E, NUBP2, SORBS1, ZNF23
Column: 41398_2024_3139_MOESM2_ESM.xlsx-S16-Unnamed_7

Genes (1125): GHITM, RAPGEF5, ZNF518B, ZNF654, NLK, FGGY, RPS6KA3, VAMP4, GPAA1, CHD4, SLC39A9, H2BC18, CLTC, SLC27A1, RAB6A, EZR, PRKD3, KCNQ5, ATP11A, STK24, PSMC5, NDUFS7, ZBTB37, LRP10, MEGF10, CFL2, UNC79, RASGRP3, CNP, LTBP3, ARMC1, DHRS7, PEDS1, DGKB, PLK2, RAB33A, FAM107A, ABL1, FIS1, IL17RB, METAP1, NLGN4X, CDH1, RETREG2, PLXNB1, DCXR, ABLIM2, NCBP3, MAGI1, PPP3R1, KLHDC3, UBR3, CC2D2A, PSMD10, SERINC1, CERT1, PRKCB, COQ10B, NDRG4, NINJ2, IDH3G, NALF1, EFS, ECH1, MORF4L1, TTC21B, ENTPD2, ETFB, TM2D3, FAM91A1, SGK1, PHYHD1, ARHGAP17, NFIA, ANAPC1, NFATC1, TUBB, GSS, GJB2, TPRG1L, ZFYVE9, SLCO3A1, TRIQK, ZDHHC9, TOGARAM1, SEC61A2, CEP164, DLAT, YAF2, ZFP36L1, SLC25A40, SOX21, DPF2, CCT8, UBE2V2, GOLGA8A, ATP6AP1, MYG1, PTPRD, PLXNB2, CREB3L2, HECTD4, ATP6V0E1, SMS, CAMK1D, LRRTM1, DNAJB14, PNMA8A, TAB2, KIF13B, BMP2K, CEP85, NUDCD2, GDPD2, B4GALT4, EMILIN1, ELOVL4, PHLPP2, PREP, DROSHA, ADCYAP1R1, MTHFSD, SH3GL2, COPZ2, SEC62, GPX4, F8, CEND1, SSTR4, MAP2K4, ELF1, PRPF8, NETO2, RAB22A, ZNF337, SV2B, KRT222, CTPS2, MAVS, DMXL2, ZNF48, GRIN2B, SACS, BLMH, FZD2, ACLY, LHPP, SALL1, ATG2B, SPATA6, ERBB2, EIF5A, SUMO1, PTN, NTN1, NUDT21, TNRC6A, PRKCI, RNF38, COQ8B, NKAIN3, PLP1, BTF3L4, SPOCK3, CFAP91, SLC44A1, ITPRID2, TP53BP2, FAM135B, COPS3, ZNF528, ABCA2, EVC2, ID4, NUMA1, UBE2N, CHN1, ATP11C, CD81, POGK, DIAPH1, NHERF1, DAB1, PATZ1, TXNL1, URM1, VPS35, POU6F1, ERMN, ROCK2, INKA2, TRIP6, PDE5A, TM6SF1, RXRG, LGR5, RTN1, CUX2, MYRF, CHRNA2, ZMYM2, ANLN, NDFIP1, NEXMIF, UQCRH, MAGED1, SF3B2, RAB1B, SHROOM4, SDC4, NME3, ATXN7L1, APBB1, SLC4A4, FBXO34, TLCD5, MAPRE3, NAGLU, EPHA4, ERBB3, ZNF423, DLGAP1, TEKTIP1, MAPK8IP2, SSNA1, TCF25, NDUFV2, CADM4, AP5M1, ZNF541, CDH12, SCAMP3, PRR14, PDP1, ST6GALNAC3, PCYOX1, STS, BLZF1, MRPL30, RAD1, SBNO1, CDC14A, RBM8A, METRN, TCF12, PSRC1, MGST1, HOXD1, KPNA4, RNF167, TSSC4, DDB1, APEX1, DOCK3, SLC12A2, SREBF1, NKD1, SPCS3, PDE1C, ADGRB3, RFTN2, PIP4P2, COPS7A, ANK2, AGBL4, NEIL1, NRBF2, CLN8, NRG3, CDC42EP4, NFIX, CATSPER2, MAPK8IP3, GAREM2, CSMD1, CELSR2, PROX1, GPR26, SLC5A4, BTBD10, HIVEP2, B4GAT1, FNBP1, SERINC5, ARHGAP10, P2RY14, ACTR10, PCDHGC5, LRRC8D, PLEKHG3, KALRN, PRDM2, UBXN2B, SYNPO2, RELCH, HEPACAM, ZDHHC20, PPFIA2, IL17RD, OTUB1, CACNA1D, AKAP5, ASB2, GM2A, ZNF280B, RNASE1, TPGS2, SCAMP2, PNMA1, DPY19L3, SPTLC2, RNF8, ZBTB20, POLR2B, FKBP3, BAG4, TMEM278, BMP7, GCLC, C1orf198, HS6ST1, ZNF536, HAGH, OLA1, FBXO28, CSMD2, PRR5L, DBI, GGT7, IGF2R, SNX1, TMEM87A, EFHD1, MRPS16, NDRG1, MT-CO2, JPT1, ATP6V1C1, RASGEF1A, AACS, NCAN, TSPAN11, TMEM65, SORT1, ARHGAP31, SEMA4D, PLCD3, TMED2, DYNC1I1, MAP7D2, CA2, UBE2Z, ATL1, ZNRF3, EMC10, CDC27, CASD1, RHOBTB3, VPS53, INPP1, ENC1, RAB10, SLC25A44, CEP15, TMEM170A, NDUFS1, CSPP1, BMPR1B, HMOX2, MAP3K11, FBL, PGM1, NIPAL4, PRPF31, SECISBP2L, NEK2, DNM2, APBB2, SIPA1, TAB3, RANBP2, CD2AP, TMEM14C, SQSTM1, CACNB4, SLC22A17, FRY, PDE4D, CYP2J2, ALX3, PPEF1, BMAL1, SELENOP, ONECUT2, DYNC1I2, KCNJ2, PIN1, SLC1A1, TBCB, PDPN, TUFM, PDCD6IP, SEPTIN2, TP53TG5, SOX9, PLPPR5, NREP, NCKAP1, RABAC1, CYB5R2, ALDH16A1, ADIPOR2, NRXN3, STXBP5L, CD55, FRMPD4, UNC13A, FAT3, ZNF597, AFTPH, BTBD17, DCTN3, MPC2, SEC23A, ARL8A, PDZD2, SLC38A1, SGTB, CIT, NTRK3, HECTD1, PIK3C2B, STMN2, NBEA, SLC9A6, PDE8B, HEXD, NAGK, KIAA0930, USP14, S1PR1, NPHP3, PLXNB3, KCTD16, CLVS1, HCFC1R1, CCS, ADGRG1, CLCN4, MSRB3, MYL12B, SIX5, DCUN1D5, TMEM230, IGDCC4, MOB4, CYP4F11, SHANK2, PAICS, KIAA0753, SELENOS, LINGO2, STUB1, TEX9, RNF180, PTGES2, PTMA, AGTRAP, TAF4, IP6K3, NKX2-2, MOCS2, NCMAP, ACTR2, PON2, CLASP2, SLC13A5, HSPA13, DNMT3A, CDK18, CTNS, MED22, VPS50, ATXN10, UBE2S, ATP6V1H, SS18, COXFA4, SMIM13, TBC1D19, SORBS3, GJA1, RBCK1, NFASC, PTHLH, CD82, UBB, PHB2, EDIL3, MT-CO3, CDK17, INTS11, PLCL2, MAPK13, NUP188, DNAJB9, PPP1R14A, TMEM132B, JAM3, TRAPPC10, SLC3A2, RNF125, ATP2B2, RLIM, HAUS5, XPO7, FSD1L, LRRTM4, ST8SIA3, SLITRK4, MLLT11, SLAIN1, NAA50, USP20, DNPH1, CYB5B, GET3, GABRB3, ARHGEF12, MFSD6, GOLIM4, EIF2S1, SNX10, DLGAP2, HACL2, RASGRF2, PLIN3, AAMP, CNST, ZFHX3, CRB1, CDK5R2, SERPINI1, VWA1, FXYD1, TJP1, MRNIP, SLC5A11, PDE8A, TMEM129, EPHX4, SYP, AKR7A3, HOMER1, POU2F1, KAT14, CYBRD1, ARFGEF2, PRKAA2, USP15, THTPA, NUP50, HGF, NHSL1, RAB11FIP2, TLN1, MT3, DHCR7, NCSTN, KCNH5, FAT4, MYT1L, PTPRO, DPP8, HPCAL4, SERF2, SNAP91, RASGRF1, LRP5, USP54, B4GALT6, DOCK10, CERS2, ATP6V1F, DOK1, PRPF3, PITPNA, AP1G1, LZTS2, DCAF6, NECTIN2, ARFGAP2, TMCC3, UGCG, RALY, SDC2, BLOC1S3, ERVH48-1, SLC35D2, AIP, INA, GLTP, APOE, SLC35A2, SH2B3, ATP23, PRKACA, MYO15A, DDX1, RPN1, ANKRD46, FSCN1, LHFPL1, ANAPC11, EEPD1, ADCK5, RANBP6, SCAMP4, GLO1, SFTPD, ATG9A, COX7A2, ATL3, TSLIG3B, CYB561, FRYL, NOTCH2, SLC7A10, ATP5F1A, DDR1, RNF6, PGRMC1, RNF141, HOOK1, PCGF5, FABP5, CPO, ST6GALNAC5, VAPA, EEF1A1, HTT, LRRC8C, HAGHL, ZNF782, UBA2, ABCD4, DNAH17, SLC2A10, UPF3A, GARS1, KCNJ10, ZYG11B, PEA15, GNAI1, LRAT, COL9A3, CAND1, SNCB, PBXIP1, AGT, CYLD, SUN2, CS, SARAF, BIRC2, PSMA7, ATP6V1G2, ERLIN2, MTUS2, SMIM5, ZBTB44, MRPL42, SCOC, RAB14, NOL12, TM2D2, COMT, MSI2, ANKFY1, UCKL1, STAU2, AXL, PALLD, MAP7D3, SLC4A2, AP2S1, PLCB1, CUL1, TRIO, KMT2C, VXN, PLEKHB2, FADS2, AJAP1, TMEM132A, FLOT1, PELP1, EIF4E, TBL1XR1, USP46, INHBB, SELENOW, MYO1D, BOLA1, CUTA, CHM, ALDH9A1, BCAS2, RGS5, LHFPL2, DLGAP3, GLRB, USP9X, RAB39B, UBXN1, SCN8A, SMIM29, RTN4RL1, CRMP1, SYN3, TMEM94, BDH1, CAMK2A, RBMS2, KCNH1, PRR13, ARFGAP1, SPPL2A, MAPK10, SLC8A3, YAP1, TANC2, RFX3, KIAA1549, NPTXR, NRIP1, PRICKLE1, FGFR1OP2, CDR2, ZDHHC17, FKBP10, HEPH, HS6ST3, DIP2B, FAM234A, ITM2C, CFD, SLC9A9, C1orf122, MICALL1, ACTG1, SRGAP3, MAP4K3, FMNL3, B3GALT1, ANKRD36B, PUS10, ATP10B, FARSB, DMXL1, CHRM3, GALNT17, HPN, MIEF2, MARCKSL1, PLPPR4, MLC1, ITGA10, NAP1L2, SHPRH, DOCK5, NLRX1, PCDH7, IQGAP1, VCP, TSR3, TSPO, GALNT11, MVB12B, SNCA, CAPRIN2, TJAP1, HMG20B, DMBT1, ATG3, SELENOO, GABARAPL1, CRTC3, HNRNPA0, PPCDC, MGAT5B, WASL, MTA3, SEPTIN1, EYA2, FAM124A, FAM53B, ABCG4, PDLIM3, ATP6V0C, IST1, FA2H, FSD2, GLDN, STAM, STMN1, RBM6, COPS8, CNTN4, FPGS, POLN, IPO13, ETS2, SERAC1, GAB1, MEST, APLP2, LGI3, MIGA1, DPP6, PACSIN3, THY1, LLGL1, CHADL, ARL8B, SSPN, TRIM47, NUDT5, BRAT1, TST, CLSTN3, RNF14, CBFB, SNX29, DSCAM, ADCK2, MRPL4, SIPA1L1, SIRT2, CEP97, HES6, EEF1A2, CALR, CHST6, RGS6, TCP1, RALGAPB, CRTAP, RAB18, CACNA1E, WBP2, RIMBP2, REX1BD, TCF7L1, HTR2A, RUFY3, PLD1, GTF2IRD2B, PEBP1, LLGL2, LRRC8A, MAN2B1, ESD, CACTIN, SEPHS2, RAB13, SULT4A1, NCR3LG1, SLC1A3, FN3K, NOSIP, THBS2, PRSS12, MAP3K3, MTSS2, COL4A5, DGLUCY, PPP3CB, TSEN34, ABCD3, CTDSP2, ATP1A2, PUF60, PREX1, MYO10, RAPGEF2, MYCBP2, ABHD17B, PLEKHF2, RBL1, RRBP1, NACC2, KCNMA1, F3, GABRA4, AMOT, ATP1B2, OTUD7B, NBEAL1, USP7, SRI, DAPK1, CAMSAP2, ANKRD18A, PRELP, TMEM123, CDKN1B, GANAB, MTMR9, MAGT1, NDUFA12, MAP1LC3A, SLC4A3, CNTN2, UNG, ECI2, SNRPB, OCIAD1, TSPAN3, VCPIP1, BRAF, ASB13, RBP4, FYCO1, SDF4, NBR1, PLOD3, AHR, VMA21, PLPP3, KCNB1, AMOTL2, SMO, FRMD5, LRRC1, BUB3, GASK1B, ZMYM4, OXCT1, PPP1R2, SYNJ1, FAM177A1, EXD2, PRMT1, KIAA2013, MYO1B, PHLPP1, NEGR1, RAB3A, POLR3B, CCT7, KPNA1, SLC48A1, MKLN1, ITGAV, CCDC78, LIPA, TMEM59, NPL, FAM135A, CLU, EHD3, MYO9A, TXLNA, ACADSB, CPNE2, PSMD1, DOT1L, PRRG1, SYNGR2, CCP110, FOLH1, DNM1L, AKT2, ADPRS, MB21D2, NMNAT2, C14orf180, SUMO3, FAM111A, CASK, NCOA1, SIMC1, GAL3ST1, SLC26A4, NIBAN2, DYSF, RABL3, IGSF3, RRP8, FERMT2, GTPBP3, APLP1, PSAT1, ZEB1, DAXX, TMT1A, PGP, GLI2, GRM5, PLTP, STRAP, MITF, NADK2, H6PD, ARHGDIG, NECAP1, LIMCH1, AGTPBP1, ITPKB, REST, AURKAIP1, MRFAP1, BAG1, TMC6, LRIG1, LRRC59, LTK, CISD1, MYL6, DNAL1, ITGB4, ABHD16A, PTGDS, CDK19, HIP1, GABPA, ABCA8, GRIN2A, PCDH9, IREB2, TRIM56, DUT, CYFIP2, GADD45GIP1, PIPOX, ARHGAP26, SH3BP4, TMEM14A, SPTSSB, RBM4B, HSPA12A, JADE3, CRB2, MYDGF, TXN, RABGAP1L, ARF1, KRAS, PDLIM5, HSD17B14, RPS9, ARHGEF26, PSEN1, MTERF2, ANO6, R3HCC1, PTDSS2, DYNLT3, KITLG, TMEM132D, ZNF608, THSD7A, HEATR5B, LMBR1, GPC5, ARPC2, RAB3GAP2, C16orf89, GPR37L1, MORF4L2, PLEKHA5, DAG1, ABHD15, GASK1A, HYCC2, TNFRSF13C, TCP11L2, GRM7, LTBP1, TMEM267, FAR1, ITGB1, ADA2, SOX2, NICOL1, ISCA1, FAXDC2, PSMD12, PCDHGC3, H2AZ2, ADGRE5, ACSL1, GUCD1, SEPTIN8, PLXNA4, PXK, FNTA, MAPKAPK3, MN1, RAP1A, BOK, HNRNPA1, KDSR, MRPL24, TCF4, PCBP4, EXD3, SCD5, CD9, TNS1, BSN, TOMM20, SDC3, RAB35, ACOX1, CLPP, CDK5, LAGE3, PRICKLE2, PPP2R5E, AP2B1, PREPL, NCKAP5L, MADD
Column: 41398_2024_3139_MOESM2_ESM.xlsx-S16-Unnamed_8

Genes (927): ACTN3, PLA2G2A, LDB3, TBR1, SECTM1, ALKAL1, IGF1, RGS22, LYPLA2, NFATC2, CDX1, PTGFRN, IL17B, KLK7, C1orf115, GCSAML, HTR2A, ZNF853, HOOK2, WDR90, VCAN, FAM53A, PNPLA1, POLR2D, PPP1R16A, SLC6A1, MGAM, MCOLN2, SLC4A8, CD300LG, ENKUR, SLC50A1, MOSPD3, ZFP28, CTSZ, PLEKHO2, GP2, GRHPR, ATP13A2, PSKH2, NKD2, AKIP1, VPS37C, GOLGA8B, ZCCHC8, MAP3K6, ZNF414, ZSCAN10, DNAJC1, TBX5, GFRA2, ZNF564, DMAC2, TXLNB, NT5C3B, KLHL23, C20orf141, COL16A1, TONSL, MKS1, RBM44, DUSP11, POU6F1, TMA16, DAG1, FAAP100, MVP, AHCTF1, CYB561D1, ST18, ENSA, RASIP1, SLC52A3, CFAP210, CCDC177, SNAI3, VWA1, IQCF2, ZNF560, SIN3B, KAT2A, SLCO1C1, SLC2A6, PDX1, NCK1, CHST15, GBA1, DNAJC9, SURF1, NICN1, AMER2, TSPAN8, JUP, RNF11, ZNF550, RASL10B, DHDH, HTR3A, CHN2, MAP1B, LPIN2, CHRM4, HIGD1A, PTK7, U2AF2, BTBD3, BRMS1, ARHGAP10, STPG1, PIK3R1, ULK3, CREB3L3, OPRM1, OR2S2, SMAD9, CACNA1S, PYCARD, COBLL1, VAV2, LEP, BLCAP, GPR68, MSGN1, RPL11, LMAN2L, CASP8, H1-0, ADRA2C, EXPH5, CATSPERZ, CNTN2, TTC38, MAK, FAM107A, ZNF593, H2BC13, NUDT12, ZZEF1, TREML1, SYT15, DEPDC5, CDNF, NR3C1, NEIL1, GTF3A, NAF1, NHLRC4, LDLR, ESM1, ALPK1, KIAA0040, PLA2G5, WDFY4, CFAP157, STMP1, SPART, FBN1, FCRLA, LHCGR, SPC24, BICD1, ST8SIA2, INSC, ILRUN, KDM3B, HTR3B, FSCN2, DAZAP1, GSTM2, HS3ST6, CDK17, RPAP3, FBXO44, C1orf162, MOGAT1, C10orf90, KNG1, SLC15A2, TAGLN, ALAS1, C1orf54, TPCN2, IL17C, EMID1, PLEKHG5, KIF25, CLEC4D, CSE1L, SPICE1, IL3, OR52W1, CARNS1, NDUFC2, PPP1R17, VANGL2, WDR82, AMT, TMEM178A, KLHL10, CDHR2, ZCCHC9, CIZ1, CERS2, CHST14, PTPN7, LGALS9, DEFB115, OPN3, RFNG, SMAD5, ZNF681, COL11A2, SMARCD1, S100Z, RLBP1, APOL6, SRGN, BUD23, NRSN1, VPS4A, PHETA2, HSPA14, UGDH, FGFR1, LPP, CDH9, ALG1L2, TAGLN2, FAM107B, SHTN1, SLC18A2, NR5A2, LHX8, RPH3A, DCK, ABCG2, GALNT2, XAF1, DNM1, ADGRV1, MAP1LC3B2, TNFRSF9, SPTB, B3GALNT1, HOXB1, LARP1B, WFDC1, ANKRD17, GLIS2, ETS2, ABR, SHCBP1L, MRGPRE, ZNF138, BORCS6, C5orf52, TUG1, RNF8, MYH3, DNMT1, GAP43, APOBEC3A_B, CCDC185, HSPA2, C1orf185, ADIRF, IRGC, DNAJB12, TMEM182, RNASEL, ARPP21, HORMAD2, IGFBP6, RALGPS1, GTF3C5, SH3BGRL2, PTCRA, CMPK1, C22orf39, PAX5, HOMER3, CPQ, PLEKHO1, CHAC1, CD34, CASD1, NYAP2, DPM2, TCF21, ZNF273, CCK, NPPA, SPG7, TAS1R1, SLC4A5, MPZL2, STX6, RFX5, MC2R, GDF9, DNAJC30, PBK, IQGAP1, MIXL1, CSMD2, CASR, TSPAN32, MOBP, NRM, MCC, USP54, CRH, PACS2, ATAD5, COL9A2, PAX4, EMILIN2, ZNF608, ISCA1, ZDBF2, SLCO4C1, SHANK1, ZACN, RARRES1, TRIM65, HLCS, PTS, PRRT1, FSCN1, FBLN2, KRTAP13-3, CALHM1, GPRC5A, PAPOLA, ZYG11B, TNXB, TTLL7, LAIR1, GNRH2, BCAR1, THBS2, TRPC6, TRIOBP, CCDC181, GALNT16, CTSF, PEMT, SH3PXD2A, PRKD2, NEUROD1, PRPF38B, SLC6A9, ANO8, DENND2B, TBC1D8, VDAC1, ST20-MTHFS, CLDN19, NEK3, PYGO1, TRIM45, RNF6, CPM, CETN3, PPDPFL, QNG1, CDH23, APBB1IP, CYRIA, ARHGEF15, FADD, PCDHB1, FOXD3, PTGS1, EIF1, PLEKHN1, DVL3, DEFB135, PIGV, CPVL, FRMD4A, ETS1, SMUG1, GLRB, SLC17A5, MFF, RAC2, DCTN1, FCHSD1, PTPRO, EML4, FGD4, HMBS, SSTR2, RIIAD1, MBIP, TRIM56, GJD3, TEX14, BCAM, C1orf87, PIPOX, LRRFIP1, MS4A13, C22orf15, EYA3, EYA1, C19orf67, CREB3L1, RASGEF1C, USP7, NFKB2, HMCES, NIPAL2, GABRP, CCDC106, UNC93B1, LCE1C, SEL1L2, CAV2, S100A2, PPT2, MRPL33, LIPH, CPXM2, VWA2, NRGN, CPZ, SMPD1, TGFB3, C11orf97, SERPINE1, DEF6, B4GAT1, LAMC2, TRPV6, IFNGR1, TAL1, ZNF383, HDAC4, MSANTD1, NIPAL3, ANXA3, NAT1, NHERF2, P2RX6, GPR151, KCNQ4, TFF2, TFDP2, GRIK3, RAPGEF3, STX11, B4GALT3, MT2A, CGRRF1, SLC25A24, ZDHHC24, ORMDL2, ADPRHL1, LSP1, CHCHD10, CDC42EP5, SUB1, DMPK, SLC15A1, C14orf39, LEAP2, DHRS11, MITF, RYBP, CA14, HSF4, BPIFB3, RASSF9, PIGW, DNAH10, HSPH1, TRPC3, SERHL2, ABLIM3, CFAP90, ITGB8, SHD, TDRD12, GLT6D1, CLEC14A, CEP41, LUZP1, UGT8, CARMIL2, RRAD, SRD5A2, C2orf78, ORAI1, HPCAL4, CTNNA2, PDIA6, PRSS27, CBFA2T3, SLC35D1, CAVIN3, TAF15, POGLUT3, H3C10, COPS7B, NFU1, OSBPL5, ELOVL2, GFY, TOR3A, PSMD14, OR6T1, NXPE4, WRNIP1, RTKN, SH3D19, ADAM15, SSC5D, IST1, PTPRU, RABGEF1, PLAT, GALNT6, MAP9, PRKACB, TTC29, PPP1CA, TMPRSS13, GALR1, CSRNP3, HAMP, SMARCAL1, CPSF4L, EPHX4, CXCL14, TMEM273, FFAR1, GJD4, TRANK1, ANKRD2, VPS8, AHR, KRAS, NME2, CHRNE, PHOSPHO2, SLC11A2, ASB18, SCGB3A1, SURF2, FXYD3, KIR3DL3, CAMK4, ANXA5, FAM169A, SHISA7, HARS2, UBE2L6, OR4C3, VSIG2, RSPH3, GPX4, EML2, CHRNA9, CFTR, GAREM1, ACSL6, ZNF790, NIPSNAP2, SETD9, KCNA3, MTHFS, RNF207, SLC6A17, CLC, CYB5D2, NAGLU, ASCC3, RRM2, NOL9, GNAI2, HOXA2, TSPOAP1, CDH13, PI16, IL17RC, STPG4, PRSS8, RIMS4, GNA13, RPL22, GRAMD1B, PLD5, MX2, EAPP, AKAP8L, THBS3, WBP1L, CDCA3, VEZF1, PGBD5, GARIN3, TRAF6, LMOD1, EVL, RGS17, EXOC7, LRRC32, MPG, NLE1, LTBP3, GPR61, TTLL11, ADCY7, B2M, NODAL, APOD, MINDY4, CCN1, OTOF, LYL1, SIGLEC9, SMPDL3B, SKAP1, R3HCC1, LDHB, C2orf68, TMEM232, CYB5R2, CHMP4B, TSC22D4, GALNT14, ITGA2, SOWAHA, CLVS2, TUBB, MYO5B, BARD1, GPT, PARVG, PRDM11, CFAP126, RNF185, HSPB9, PRKCA, DDX1, FAM50B, PPP4R4, NDUFS2, SLC16A3, NME1-NME2, MAL2, GRIFIN, SLC25A38, BOLL, SMARCE1, PBX4, RAB5B, GFRA4, IL12RB1, FBXO2, ISYNA1, C18orf32, TBC1D1, PDLIM4, VPS28, BCL9L, ARL6IP5, BDNF, VPS53, DNASE2, KLK10, OR4A16, AEBP2, UBE2U, CORO7, MFSD1, HARS1, MIEF1, ATP2B2, DPYSL4, NEUROD4, WNT10B, CUL9, SLC25A22, TAP2, ZC3H12D, CDK2AP1, HOPX, VWA5A, AIG1, ALDOA, KIAA1191, DLC1, CSPP1, PLEK, COPS5, IGF2BP3, XPO6, KLHL21, NRIP3, BHLHE22, SRPK1, LY6E, S100A7A, MKRN2OS, CDH19, PDK4, ZNF500, ALOX12, SLC5A8, MBP, HOXA5, SNUPN, C11orf21, SYS1, NCF4, RAMP2, RAD54L2, MAJIN, NEUROG3, HOXA4, NRDE2, SFXN1, PKHD1L1, TSR1, USH2A, MECOM, ADGRE5, FBLL1, LGI1, SLC35C1, AGL, GNAS, BICRAL, ERGIC3, SMARCA4, ZNF628, WASHC3, COL18A1, NOD2, ZYX, PWP1, DENND1B, FBXL8, SIAH3, PAX9, SCARA5, ASB4, SCN1B, CDS1, CHRNB4, CNST, CLEC3B, PRDM14, GPS1, ASZ1, CD22, STAT4, FABP7, DDIT4L, UNC13D, TOX3, DDAH1, MDFIC, LACTB, TFB2M, NSD1, BPIFB2, FBXO24, GCM2, OCM2, NDUFA3, NT5DC3, PISD, OR52E8, SLC16A8, UIMC1, CCDC150, ZNF350, ZNF296, CRYBA4, RAD51C, RFPL4AL1, PIK3C2B, PDE6B, TTC8, MUC2, SLC16A9, CMTM5, ZNF470, INHBA, METTL22, ADORA2A, GRM2, RABEPK, SLC35E4, APCDD1, COG7, MYO19, LEO1, ZBTB42, ERMN, CYGB, EFS, COL20A1, EPSTI1, C1orf94, EPHA3, GZMM, LIMK1, KRT2, AJAP1, CD69, RBMS2, GALK1, CXCL1, AFG1L, CSNK1A1, EIF4A2, SAXO4, ADAMTS4, SLC6A6, RD3, PPIB, FXYD4, CDH6, IPO7, B3GNT9, IKZF4, CCDC60, ARHGAP42, MACC1, SLC38A4, PLEKHM3, MYO1F, HSPBP1, FGFR3, CCR5, PLCB2, GATA3, PAGR1, MAG, KLK6, OR8H1, DYNLRB1, TF, PPP1R15B, C10orf95, TP53AIP1, MICALL1, FAIM2, RGS3, CRIP3, ATP5MC2, FGF11, CA7, NNT, UTRN, ZNF281, PLD4, TMEM70, PDGFD, MED21, SIRAL2, MTA3, ASAH1, FARP1, CARTPT, LIMK2, PDIA5, DMKN, CCR1, RTBDN, ZNF532, SARNP, TRIM25, HRH1, GKAP1, CLDN5, ANKRD13D, MTX1, KIAA0930, NCAPH, LIME1, FOXN2, PLEKHG1, KRTAP7-1, DLK2, PARP15, HPN, REEP1, CDKN1C, CAVIN1, UQCRQ, USP5, DCST1, CKAP2, NUDC, KIZ, FBXL4, GSTM4, VAMP2, SELL, TES, RAB36, RANBP9, NOS3, NUP210, AKAP12, APOBEC3A, CCDC42, MTSS1, PRKAG1, WASF2, RIN1, GLIS3, CSPG5, PHF24, DLG1, KRT5, TEX26, MORC2, LCORL, PANK4, LCE1A
Column: 41398_2024_3139_MOESM2_ESM.xlsx-S16-Unnamed_9

Paper: PMC11464785 (part 2 of 2)
